Source: Rummagene, which extracts columns of genes from supplementary tables. Genes are given as human symbols even where the study used another organism, and not in the table's order.

Genes (481): TMEM39A STK39 EPHA7 GSK3B LRRK1 NRBP1 FAM110A FBXL20 MAP3K5 CTNND2 DSTYK TAOK1 PARP14 ZNF292 CASZ1 SYNJ2 TIAM1 LYZ IGF1R CAMKK2 CDK14 PRKDC CDK1 TLK1 MAP3K2 TOPBP1 RIOK1 LIPF VEGFA ECHDC1 POMK MLKL AHNAK AXL SRPK1 PDK3 MBOAT2 PRKAA1 STK16 BMPR1A RPS6KA3 GRK2 EPHA6 KCTD2 TRABD HOXB6 TBCK ZNF253 IRAK1 PDK4 NIPBL ULK1 TMEM127 IRAK2 MAP3K8 RPS6KC1 BCAS3 DYRK1A SMAD3 CSK LBH ULK2 NEK4 BCR RPN2 DDR2 ABRACL SLC39A6 CLK2 MYO3B ELF1 HIPK3 MIEN1 CPNE4 RAI14 PRKCI PIP4K2A COG6 HTT ATP11A HIF1A EIF2AK2 STRADA HIC2 DNAAF4 TMC1 MAST4 KSR1 TESK2 MAP2K2 PXK MOB3A EPHA5 TEAD4 FUNDC2 ECT2 RRM2B RPS6KB1 MAPK8 ACVR1 KDM6A FIGN CD36 EML4 BMP2K PIP5K1C UTRN TYRO3 CD74 PHACTR4 MED25 GRK1 ACVR1B OXSR1 RAB3GAP2 PKMYT1 RASSF3 USP32 TTBK2 SIK2 PI4K2B MARK2 B4GALT2 AAK1 EVC2 HIPK2 IKBKE COQ8A NUMB SMG1 ENPP1 GAK IGF2R HUNK TYK2 PA2G4 MAP4K4 EEF2K KMT2C AKT1 RBM19 ARHGEF10L NAT8 SRPK2 FHIT PRKD2 BAZ2A CIT MELK CASK UHMK1 MAPK9 MOV10 DNAJB1 PAK1 PLCB1 ERBB3 APPL2 PPFIA1 LDAF1 MDGA2 NLK TBK1 PAN3 CDK2 PASK SUDS3 STK10 MAP3K13 EPHB1 TDRD3 DLG1 TBL1XR1 MFGE8 GRK3 PMEL ADK NUAK2 MAP3K3 PDPK1 LIMK1 KALRN MAK SDHA MAP3K10 BAZ1B DUSP22 MAST2 RPL19 BRWD1 METTL5 PLS1 FOXN3 PRKCE CDK19 MAP2K7 ROCK2 MAP3K1 CAMK2B PI4KA TAOK3 RFWD3 MED21 LRRK2 TEX14 YES1 NME4 VRK3 LYN TRRAP NVL CDK12 TNIP1 IKBKB EIF2AK3 DPYD CSNK2A1 RPS6KA6 PDGFRB SCYL3 ATP1B3 NUAK1 AKT2 PRKCD SMS EPHB2 WNK2 SIK3 TOP2A TLK2 ZNF587 GET1 AFF3 MAP4K3 PRP4K B3GLCT BMPR1B KAZN SPAG16 GRID1 NUP210L PIM1 AGO2 PI4KB CSNK1A1 MTF2 P4HA1 FRK STK32B ACP3 CDKL2 KLK3 MARK1 PKN3 LRRFIP2 TRIO GRHL2 PGC CSNK1G2 ARID1A TRIM52 PANK2 CILK1 DAPK1 CEP170 LMTK2 CCSER1 GOSR1 JAK1 EHD1 PI4K2A HDAC7 UACA CSNK1G1 CDK7 ROCK1 STK11 STK32A ACVR2A TNIK LATS1 ARSG ESCO2 MARF1 RNF40 MDM2 BLK PTK7 PTK2 MAP3K6 ERN1 BRSK1 CDC42BPB WNK1 MARK3 CAMK2G GRK6 RPA1 TRIB1 DCLK2 MAPK14 PIP5K1B SRC RPS6KB2 GFAP RPS6KA1 MKLN1 RYK JAK2 NBPF3 TG NCOA3 DPP4 PPM1A CPM FAM76A CAMTA2 SCYL1 TTC13 CDKL1 INSR CSNK1D FLT1 USP8 STK3 TGFBR1 TEX261 IGFBP3 POFUT1 RNF170 PIP4K2B ACTB MYLK TBC1D9 ROR1 KIT NEK11 ARPC1B STK40 TTK UVRAG EPHA2 CFAP47 MOK TGFBR2 SNRNP40 AURKA POU2F1 VPREB1 CDK8 FRMD3 PPP6R1 ABL1 ELK3 CDK11A BRD2 OSBPL2 FOXN1 CHGA BAZ1A MAP2K4 WHR1 PRKAA2 STK4 PIK3CB MAP2K1 CDC42BPA FAM20B MAFF ABR CDK6 SLC35D4 ANKRD28 SCYL2 SGK1 PIKFYVE RAP1B WWTR1 INPP5F MARK4 STK24 HSD17B13 TAOK2 CAMK1D PRKCZ ZNF114 STK38L COQ8B ERBB4 MAPKAPK5 TRAPPC10 MGA MAP2K5 MAP2K3 RPS6KA2 CAMK2D COL1A1 ERBB2 STK35 CYRIB VTI1A NEK7 TMEM87B MAPKAPK2 STAG2 TXLNA CHEK1 FN1 TJP1 PRKG1 PSEN1 RAB8A GXYLT2 BUB1B HLA-DRB1 EIF2AK4 MST1R PSPH NEK1 DCLK1 UBE2H PAWR MRAS GGA3 DYRK2 ADCK1 EIF4ENIF1 ADCK2 CSNK1E MASTL ATR LONP1 PEAK1 CSF1R STK38 TP53RK PTPRD PAK4 RIPK1 POLA1 FYN TEC CTSB BCKDHB PIP5K1A EVL MINK1 NFIB AKAP6 OBSCN FAM20C NEK9 RIOK3 E2F6 TMT1A ANK2 EPHB3 MAP4K5 SP3 PIK3C3 SNTG2 PRKD3 NEK6 ELOVL6 NDUFA7 EPHA10 NEK8 WEE2 COA8 SHB CDK13 BMPR2 ZNF436 THSD4 MAPK1 HIPK1 PAK2 NF1 CUL4B BRD3 COMMD9
Column: ncomms5846-s4.xlsx-Supplementary_Data_3-Supplementary_Data_3_List_of_all_non-recurrent_and_non-curated_kinase_fusions_and_sample_ids
Caption: Supplementary Data 3List of all non-recurrent and non-curated kinase fusions and sample ids

Genes (771): PSMD9 SH3GL1 PLIN2 CNTN6 CEP57L1 PCM1 PDZRN4 LIFR TAOK3 SMG1 ZDHHC16 CDK19 JAK2 MED1 NRBP1 NFATC1 LMTK3 YWHAE DSCAM TTBK2 CADM2 FGD3 LYN GATA6 SMIM14 SSU72 COQ8B STK31 PDK1 EFCAB5 STAP2 SMC6 ADAMTSL2 ABHD3 CTTN MAP2K5 MAP2K7 MARK1 ACSM3 MAP2K6 PRDM16 KIF26A STK36 DCLK1 KCNQ2 AKR1D1 MAPKAPK2 WWOX ABHD11 F13A1 PLA2G2A PLK1 RAD52 SEL1L FAM168A NCAM2 RTN3 MLLT6 CFB NEK11 RALGPS2 PRKCG FAM156B MKNK2 PLK4 MATK ITLN1 SIK1 NRROS YIF1B ALPK1 EIF5 ZNF609 GXYLT1 TLK2 CDK8 COQ6 SIN3A JAK1 SCFD2 SQOR IRAG1 ACSM1 TADA2A NKAIN2 TFPI PDE1C CREG2 ANKS1B POLD4 FN1 BRSK1 BSG COX6B1 BAIAP2 UST BAZ1A CDK12 MIA2 PPIL2 AFG1L CA10 PRKD1 PRKCZ ATF5 PIK3CB FLT4 SRPK1 OXSR1 ANKRD28 DYRK1A TM9SF2 POMK SBK1 PTK2B CAP2 ZAP70 PKP1 MKRN1 GIPC1 GNS CACNB1 SLC25A32 CLIC5 SEMA3C FYN LY6G6D SAMD7 ANKRD11 ARHGEF5 PRKACA PAK3 GIT2 NUCKS1 ST6GALNAC1 PTBP2 PSTPIP1 AKAP6 RIOK3 OLFM4 HUNK PLCD4 VRK2 PRKDC SECTM1 SLC9A3 SPINK5 HMGCLL1 FLNB PARN MYO3A CHKA FAM222A MAP3K13 ITK FMO4 HIPK1 PREX1 TMTC4 ADCK1 SGK2 NF1 DCAF8 MAPK15 KIFAP3 KCNAB1 UPB1 FNDC3B VKORC1 CIB2 NKX2-1 PIP5KL1 RRBP1 SPNS3 CACNG6 ZNF565 DAPK1 VMP1 WNK2 PDK4 KDM2B BMPR1B DDR2 L3MBTL4 ZNF124 CHD6 EPHA1 RBBP4 MAST3 LYZL2 CLVS2 SLC35F1 EPB42 ANKRD34C LRP5 APMAP DDR1 CACNG8 BFSP2 EEF2K EPHB2 PRKD2 GNB1 TSPAN18 CYTH3 CSNK1D SCYL2 EPHA7 CDK7 CNTN2 KDM5A CDC6 CYB5R1 AGMO POU6F2 ANXA1 CCNF CEP290 PIEZO1 MAT1A PTK2 LYST CLDN6 WDR93 PPP2R5E MAST2 MTCL2 BRDT ATR ASTN1 LNP1 ULK4 BCKDHB ZFYVE1 TRPM7 ZMIZ1 ERBB4 PEAK1 TTK IGSF21 FKBP10 PRODH GPR37L1 PRDM1 PXK TYK2 STK3 SYF2 TRIM13 GSR STK17A STK39 TOP2A FCHSD2 LZTR1 SLC9B2 NLK MINK1 GRID2 TLL2 CASZ1 CUX1 ABHD15 ACER3 RPS6KA6 TEX14 DNAH9 NUP43 NEK2 NDUFA13 IGF2BP3 CHGA ACOT11 MERTK COQ8A PSMB3 MCHR2 MAP3K12 PARD6G SMG6 SPIDR ADAMTSL3 MROH2B ARHGAP45 ANKRD66 SF1 CCDC91 ZNF184 PACS1 CIT ADAMTS17 RBM24 TTC3 SACK1B CSMD1 COL1A1 MKNK1 ARHGAP21 SH3PXD2B SULT1A3 ATF7 PKM DLG1 PRDM12 RBFOX3 S1PR2 CCDC117 ENO1 NSUN2 PAK2 LRIG3 TTBK1 ADGRG1 TBK1 LRRC42 DCC MARCHF4 ST3GAL2 POLR2K IMMP2L LRP1B HCK UBR1 SYNJ2BP EPHB1 FLT1 GUCY2D CDH10 PCCB GRK4 PRMT8 UIMC1 FBXL20 PTOV1 PDGFRB PCLO RAD51D CD3D PHKG1 NRG1 CAT PTK7 LTK VRK1 IKZF3 MANBAL TTR MDM4 SNRPB PAK4 MED24 TAX1BP1 CLCN4 ATXN7 TDRD3 PPP2CA MAPK9 NTM TOLLIP KRT20 CSNK1G2 CNIH4 BAZ1B NQO2 ST6GAL1 LMNTD1 TMEM63B PXDNL KCNK1 LGALS9 USP24 RPS6KC1 NXPH1 SRPK2 PSMB7 HPD ALOX12 STK38 COL26A1 PIGR BMP2K ANAPC5 PDE5A CASP14 STK33 STK4 CLNK MAP2K1 MELK ADCK2 CPLX2 BRD4 CAMK2G CSF1R PRKCI COL15A1 RAP1B SREK1IP1 KRTAP1-4 CDC42BPG MUCL1 RAB10 SRCIN1 YES1 AKT1 AHDC1 EPHA6 GALNTL6 MAP3K15 MEIS1 FBXW8 MAP3K2 NALF1 AKAP8 LCK EHMT2 COX4I2 GANAB IL1RAPL2 TEC MAP3K4 CCDC170 TRPC6 EIF2AK1 IQSEC3 GRIP1 PDGFD PPP4R1 RASGRP3 PKIG TM7SF2 LAMA3 IRAK1 ELMO1 TAF1D AMD1 TAF4B CPD GOT1L1 SLC4A4 TRIM65 BUB1B DSTYK NUAK1 STK32B TRIM9 TOM1 TFEC IGF2 MYO18B WARS1 GLTP SLC25A21 KALRN CAMK2A GAK STXBP6 MRPL48 PAX2 PDZD4 CYP2A6 DNAJC6 BLTP3B MICU2 ARPC1A FBLN1 STK11 RNF115 PPP1R12B SETD2 DIP2B CSNK1G1 RPS6KA4 DBR1 DROSHA AKT3 TMEM231 TCP1 SPATS2L RBM47 BMX AURKC MAP2K3 CDH4 SHC2 LIMK1 IGF1R RPS6KA3 KCNJ16 EP300 PRKACB INTS12 TRIP4 TRPM6 RPP14 PSKH2 TBC1D5 NRBP2 NTSR2 WDTC1 CLIP1 TAOK1 DYRK2 PGM5 MARK3 COL8A2 PDIA4 LSM4 USP45 FBLN5 CLTC UBE2D2 NAV3 TSHZ2 PPM1H AFF1 PASD1 ADAMTS12 DENND3 MAPK8IP3 DGKB ECE2 LARGE2 DMC1 RHBDL3 MINDY3 ZNF227 ITFG1 FUBP1 EPHB3 RNF38 GTF2F2 PDK2 TSPO NKAIN3 SMARCD2 RNF213 ANKRD29 MAMLD1 SFSWAP MEGF11 GRM8 LYPD5 WNK3 MYH11 ZC3H7B HSPBP1 CDK4 GPR160 IRAK4 ABR RAB3GAP2 FLT3 KIFC1 NCKAP5 STK10 TSEN2 EPHA5 INTS2 AXL TM9SF3 LEMD1 MAP3K10 PDLIM5 ETV1 PDPK1 SCGB3A2 DIP2C AGO2 SGK3 LSS FSTL1 PTPRD TESK2 CASP8 EPHA4 TRIO BDH1 MMEL1 PDSS2 PPP1CA ASPSCR1 SF3A1 PPOX NPTX1 SERPINE3 PMCH DLK2 TRIQK EPHB4 ANGPT1 PIKFYVE MLPH TMC5 PAN2 CDKL2 HDX KRT39 PITPNC1 NAV1 ZNF706 MARK2 PIM2 RPSA TMEM168 NARS2 KDM6A DOCK8 TMEM245 MAP2K2 EFCAB3 DENND2A ARL3 APOBEC3B DBN1 PALM FOXP1 BCAS3 KCTD21 CD79B PIM3 DTNBP1 WNT5B MAP3K8 CA1 CD1C ZYG11A NEK7 PI4K2A CAMK4 CLK2 POU2F2 RAB27A CDKL1 SRGAP3 PHF21B EPHA3 RPL36A AAK1 PGC ANKIB1 SELENBP1 PUS7 CDK17 MKLN1 PTGS1 PDE6A DDAH1 TYW1 LYZ AKAP9 PARP4 CLUH ASGR2 DNAJC7 GAS7 PERP ELAPOR2 TMEM51 BATF2 KCNJ4 MYH3 ACVR1B RPS6KA1 JAM3 RNF11 VPS13B SGK1 SPTBN2 NEK3 RNF139 AGTPBP1 AP4E1 RBFOX1 DAPK2 CWC25 CNOT2 DISC1 NR2C1 B4GALNT3 LUC7L3 CDK14 SCYL3 FAM222B TIAM1 TMED10 STK16 MYH14 PIP5K1A EXOC6 THSD7A XPC TDRD7 PIGH STK24 PIP5K1C NIN UNC5D NLN EPHX1 DOCK6 PSMA5 GATAD1 VPS33B BOK PIGK DEFB103B IRAK3 MYO7A CHD7 CCNB1 GRK3 RHOU RIPK4 SNRPD3 CKM CAMKK1 ROCK1 MANBA FBXL7 MAP3K5 GNPTAB GRK7 BLM UTS2B HPSE2 NME9 SUPT3H HEPACAM2 MAPK8 FRMD8 GRK5 GSS TBXAS1 MAP4K4 SCPEP1 ADGRG6 SIGLEC9 CALD1 TRRAP DGKI CEBPZ PRKAA2 CRB1 NRG4 PIR MAGI1 STK25 SDK1 CASK CREB5 DNAH5 ZNF207 KDM4B IFT52 SNX2 RABL3 CD244 ANKRD42 ACVR2A SUPT5H TLK1 SUMO1 WDR11 SYK AP1B1 ROR1 ATP11B PAK5 MSI2 CHRNA6
Column: ncomms5846-s4.xlsx-Supplementary_Data_3-Unnamed_1
Caption: Supplementary Data 3List of all non-recurrent and non-curated kinase fusions and sample ids

Genes (348): CDK2 GRK4 PDK4 STK10 MAK NUAK2 YES1 BAZ1B PRP4K PI4K2A ACVR1B RIPK1 SIK2 SCYL1 MAP3K4 GAK NEK1 CIT PIK3CB CSNK1D PIP5K1C PRKD2 TNIK IGF1R EPHA1 EPHA3 TGFBR1 PIM2 MAPK14 IRAK4 ERBB2 PDK1 MYO3B ROCK2 DAPK1 TAOK3 EPHA4 STK24 TTK FAM20B PTK2B PRKD3 EIF2AK4 PRKD1 KIT CAMK2A ULK2 PLK4 EIF2AK2 MOK PIM1 VRK2 MAPKAPK2 EPHA5 CDK14 TLK1 NEK4 TP53RK STK32A AXL DAPK2 PXK DCLK1 MAST3 HCK PRKCZ LATS1 PAK2 ROCK1 NEK11 BRD4 AURKC EPHB1 RPS6KA4 PIP5K1B CDC42BPB RPS6KA2 POMK LRRK1 PDPK1 WNK3 MAP3K13 PAK5 KSR1 PKN3 CSNK2A1 TTBK2 MELK RYK IKBKE SRPK2 TYRO3 MAP3K15 BMP2K MAP2K1 CSNK1E ACVR1 EIF2AK3 MAP3K3 RPS6KB1 CAMK4 BRD2 CAMK2B MAP4K3 TRIB1 ERBB4 MAP3K6 CDK1 EEF2K IKBKB STK17A GRK3 ABL1 STK40 NEK2 TBK1 GUCY2D PLK1 DCLK2 BRDT ROR1 CAMK2G HIPK3 TLK2 MKNK1 MARK1 PRKACB MAP2K6 STK38L VRK3 GRK5 HIPK2 MAP4K4 ZAP70 AURKA PRKCD STK16 BUB1B MAPKAPK5 CDK17 PRKCE MAP3K1 SIK1 NEK6 CDKL1 BMPR2 TAOK2 PIKFYVE AKT1 SMG1 COQ8B ALPK1 CSF1R MAPK1 CSK BRD3 GSK3B EPHA2 RPS6KA1 STK35 EPHA6 ADCK2 BLK LRRK2 ACVR2A CDK7 PAK4 STK33 MAP3K5 PDK3 MINK1 MAPK8 TESK2 MAP2K4 TTBK1 NUAK1 STK31 SGK2 SCYL3 MST1R MAP2K5 ABR CDC42BPA MLKL IRAK1 DDR2 TEX14 SRC CASK FYN MAP2K3 MAP2K7 MAP2K2 LMTK2 NEK3 LIMK1 RIOK1 PTK2 MARK3 MAST2 TYK2 CDK11A LMTK3 JAK2 GRK6 CDK19 TRIO PTK7 BMPR1A PIP4K2A RPS6KA6 BMPR1B LTK PSKH2 IRAK2 TRPM7 UHMK1 SIK3 GRK2 MERTK STK32B OXSR1 EPHB3 AAK1 PHKG1 ERBB3 PRKACA CDK4 MKNK2 NME4 NEK7 STK39 PAK3 CDKL2 FLT1 EPHA10 ULK1 INSR FLT4 EPHB4 JAK1 STK3 PIK3C3 WNK2 MAPK9 MASTL DSTYK VRK1 DYRK1A STK38 FLT3 WNK1 MAST4 PRKAA1 DYRK2 STK4 PIP4K2B NRBP2 EIF2AK1 RPS6KA3 MAP3K8 GRK7 RIOK3 STRADA PI4KB COQ8A FAM20C CSNK1G2 SGK1 CAMK1D NLK NME9 PIP5K1A BRSK1 CLK2 ITK TGFBR2 LCK CDK12 PKMYT1 TBCK MAP4K5 PEAK1 FRK CAMK2D MAP3K2 MARK4 STK11 WHR1 TEC GRK1 OBSCN WEE2 SBK1 EPHB2 TAOK1 HIPK1 CSNK1A1 ERN1 ADCK1 CHEK1 CDK13 ULK4 MARK2 NEK8 CILK1 BCR SCYL2 HUNK PRKG1 LYN NEK9 MAP3K10 RIPK4 MYO3A TRRAP PRKAA2 NRBP1 TRPM6 CDK6 DDR1 EPHA7 STK25 AKT2 SYK BAZ1A PRKCG PDGFRB CDK8 ATR SGK3 PI4KA PASK CAMKK2 PAK1 PRKCI STK36 SRPK1 PDK2 MAPK15 PI4K2B RPS6KC1 RPS6KB2 PRKDC KALRN MAP3K12 CSNK1G1 MYLK
Column: ncomms5846-s4.xlsx-Supplementary_Data_3-Unnamed_2
Caption: Supplementary Data 3List of all non-recurrent and non-curated kinase fusions and sample ids

Genes (103): TRIO IGF2BP3 TRIM24 TPM1 PAN3 CCDC6 FGFR3 LYN BAIAP2L1 PTAR1 ANK1 GTF2IRD1 TRIM27 FNDC3B OXR1 MPRIP TANC2 CPD EFNA3 DDX42 AGK R3HDM2 WASF2 MAP2K2 ERC1 IRF2BP2 MTSS1 ANXA4 CAMK2D TRAK1 RIMKLB RAB3B ZNF791 ATG7 TUBD1 TBL1XR1 GGA2 PPP4R3B ERBB2 EML4 BCL2L11 TENT4A NFASC MKRN1 TFG SLC34A2 STRN LMNA NAP1L1 CLTC RAF1 KIT SND1 AFAP1 AGGF1 DDR1 TPM3 TUFT1 WNK1 ZC3HAV1 KDM7A STARD3 STK24 CD74 ARHGEF18 NSD3 RBPMS FAM114A2 CLCN6 ADCY9 TECR NARS2 PTPRZ1 RHOT1 KIF5B CASZ1 EGFR AKAP13 ZNF37A SPECC1L SSBP2 BAG4 XRN1 TRIM33 FGFR2 SQSTM1 NCOA4 ZNF577 ERLIN2 CEP85L TAX1BP1 CDC27 SPINT2 KAZN MACF1 TMEM165 ETV6 PDGFRA SRI AP3B1 FKBP15 EZR SPNS1
Column: ncomms5846-s3.xlsx-Supplementary_Data_2-Supplementary_Data_2_List_of_all_recurrent_kinase_fusions_and_sample_ids
Caption: Supplementary Data 2List of all recurrent kinase fusions and sample ids

Genes (40): FGR MTOR PIK3CA NTRK3 TACC2 PRKCA PKN2 CCDC6 STRADA RAF1 PPP1R1B TLE5 TACC3 PKN1 PAK1 INSR FGFR1 NTRK1 PIP5K1B AGGF1 SEPTIN14 ROS1 CCAR2 STK38L RPS6KB1 ELAVL3 PIK3C2G TERT NTRK2 CASP7 PRKCB ALK PDGFRA PIP4K2C ERBB2 RET MET ANK2 PIP4K2A BRAF
Column: ncomms5846-s3.xlsx-Supplementary_Data_2-Unnamed_1
Caption: Supplementary Data 2List of all recurrent kinase fusions and sample ids

Paper: PMC4175590
